Source: Rummagene, which extracts columns of genes from supplementary tables. Genes are given as human symbols even where the study used another organism, and not in the table's order.

Genes (11): AARS2, GRIN2B, NAGLU, MED23, ERCC6, DARS1, SMS, PCK1, RNASEH2B, PIGT, RAI1
Column: gim2015137x7.docx-0-Gene
Caption: Click here for additional data file

Paper: PMC4916229
